Paper: PMC7545792
Gene lists read by software from the paper's tables and supplementary files (Rummagene). Names were converted to human gene symbols, whatever the organism studied; row order is not kept.

Column: Table_8.XLSX-Supplementary_table_8-Supplementary_table_8_Original_data_for_Table_1
Caption: Click here for additional data file
Genes (91): MAPK7, CXCL1, FOSL1, TNF, IL17C, IKBKG, GSK3B, HSP90B1, JUND, CCL11, MUC5B, USP25, NFKBIA, MAPK3, TRADD, MAPK12, MAPK14, MAPK11, IL17RA, CASP8, IL6, ANAPC5, IL17RC, TNFAIP3, S100A9, MAP3K7, MMP13, FADD, MAPK15, TRAF6, MAPK13, S100A8, IL17RB, CCL17, CSF3, CEBPB, IL4, ELAVL1, TRAF2, IL5, MAPK10, CXCL6, PTGS2, S100A7A, MAPK6, CXCL2, CXCL5, LCN2, CHUK, IL17B, CSF2, IL13, TBK1, MAPK8, IKBKE, MAPK9, TRAF5, S100A7, MMP9, TAB2, DEFB4A, IL17F, CXCL10, FOSB, CCL7, MMP1, HSP90AA1, CASP3, IL1B, IFNG, HSP90AB1, TAB3, JUN, FOS, CXCL3, MAPK1, CCL2, TRAF3IP2, MAPK4, TRAF4, NFKB1, IL25, RELA, CXCL8, MMP3, IL17A, IL17D, CCL20, TRAF3, IKBKB, IL17RE

Column: Table_7.XLSX-Supplementary_table_7-Supplementary_table_7_Partial_correlation_coefficients_and_p-values_in_Figure_7
Caption: Click here for additional data file
Genes (6): MAPK14, CXCL10, TNFAIP3, MAPK1, TRAF6, IFNG

Column: fonc-10-582863.nxml--Infiltration_of_CD8
Caption: between genes and CD8+ T cell infiltration in the two cohorts are shown in **Table 1**  IL-17 signaling pathway-related genes were significantly correlated with the infiltration of CD8+ T cells in breast cancerGenes that participated in transduction and the regulation of IL-17signalingTNFAIP3MAPK14MAPK1TRAF6TAB2USP25CHUKTAB3CASP8TBK1CASP3MAP3K7MAPK6IL17RANFKB1MAPK8GSK3BTRAF3MAPK9HSP90B1Genes encoding downstream products of IL-17 signaling transductionIFNGCXCL10CCL2IL6PTGS2CCL11IL1BMMP3CSF2IL13
Genes (30): IL6, TRAF6, TNFAIP3, MMP3, MAPK1, CHUK, CCL2, PTGS2, CASP3, GSK3B, CXCL10, HSP90B1, TRAF3, MAPK8, CCL11, TAB3, MAPK6, CSF2, CASP8, NFKB1, MAPK14, IL1B, TBK1, IL17RA, MAPK9, TAB2, IFNG, IL13, USP25, MAP3K7

Column: Table_4.XLSX-Supplementary_table_4A-Supplementary_table_4A_Original_data_for_Figure_4A; Table_4.XLSX-Supplementary_table_4B-Supplementary_table_4B_Original_data_for_Figure_4B
Caption: Click here for additional data file
Genes (94): IL4, IL17F, TRAF4, IL17D, FADD, CXCL2, CHUK, CXCL1, MAPK4, MAPK9, IL13, MMP9, FOSB, CCL11, S100A7A, IL17RC, MAP3K7, CCL7, ELAVL1, TRADD, IL17C, S100A7, JUN, MAPK15, TNFAIP3, NFKBIA, IKBKE, IL1B, HSP90AA1, TAB2, IKBKG, MAPK3, MUC5AC, NFKB1, TRAF3, IL17B, TRAF3IP2, TNF, PTGS2, SRSF1, MAPK6, TRAF5, MMP13, DEFB4B, USP25, S100A8, CCL17, TAB3, TBK1, IKBKB, LCN2, MAPK8, MMP1, MAPK1, IL5, MMP3, CXCL6, CXCL5, HSP90AB1, DEFB4A, CEBPB, HSP90B1, CXCL8, TRAF2, MUC5B, CASP3, FOSL1, MAPK11, MAPK10, MAPK14, CXCL10, CASP8, S100A9, CCL20, IL17RA, MAPK7, CSF2, MAPK13, IL6, IFNG, RELA, CCL2, CSF3, IL17RE, GSK3B, CXCL3, IL25, FOS, ANAPC5, MAPK12, JUND, IL17A, TRAF6, IL17RB

Column: Table_3.XLSX-Supplementary_table_3-Supplementary_table_3_Partial_correlation_coefficients_and_p-values_in_Figure_3
Caption: Click here for additional data file
Genes (5): IL21, IL17A, IL26, IL22, IL17F

Column: Table_6.XLSX-Supplementary_table_6A-Unnamed_1; Table_6.XLSX-Supplementary_table_6B-Unnamed_1; Table_6.XLSX-Supplementary_table_6C-Unnamed_1
Caption: Click here for additional data file
Genes (97): CSF2, MMP13, MAPK6, IKBKE, CCL20, MAPK1, IFNG, MMP9, MAP3K7, FOSL1, CXCL5, IL17A, MAPK10, MAPK13, NFKBIA, TRAF5, FOS, MUC5AC, TNFAIP3, TRADD, MAPK11, S100A7, CCL2, FOSB, TAB2, CASP8, MAPK4, PTGS2, HSP90AA1, ANAPC5, CXCL1, HSP90B1, MAPK9, ESR1, CEBPB, IL5, JUND, TRAF2, FADD, CASP3, IL17RE, MAPK15, CCL7, LCN2, USP25, TRAF4, MAPK12, ELAVL1, CXCL3, CXCL10, IL13, IKBKG, MMP1, CSF3, S100A9, ESR2, PDCD1, CXCL2, MAPK8, CCL11, DEFB4B, IL17F, MAPK3, IL17RA, CCL17, TRAF6, HSP90AB1, IL17D, MMP3, CXCL8, NFKB1, RELA, IL6, TAB3, DEFB4A, TNF, TRAF3IP2, IKBKB, SRSF1, IL25, GSK3B, IL1B, MUC5B, TBK1, S100A8, MAPK14, IL17B, IL17RB, TRAF3, IL17RC, JUN, IL4, CXCL6, IL17C, MAPK7, CHUK, S100A7A
